Source: Rummagene, which extracts columns of genes from supplementary tables. Genes are given as human symbols even where the study used another organism, and not in the table's order.

Genes (7): METTL14 ALKBH5 GAPDH GCLM METTL3 FTO WTAP
Column: 12967_2026_7715_MOESM6_ESM.xlsx-Sheet1-Primer_sequences

Genes (523): FBXO15 FRMPD2 PEAR1 RBM20 BTBD8 BCO2 ACOT11 EFS H1-0 CFAP69 AMT ABI3BP YPEL1 ALDH1A1 NID1 ACRBP PLCB1 CFAP263 CLEC12A RGS17 PTCHD4 RBM44 GPR146 TMEM278 AHNAK2 ERFL NKD1 ANG CDK18 RALGDS TTLL3 KCTD4 NGF ENTPD2 LCK FXYD1 TMEM229B CD72 CCDC181 P4HA1 KLHDC8B LSS ACHE SRRM3 IGFBP3 EDN2 C3 TRAF1 BCL6 CNTNAP1 COL13A1 FSCN2 PRKCG PRKACB B3GALT5 CCNG2 RNASE7 KLHL4 LRP1 LRRCC1 CFI RNF227 NOL4L EFEMP2 ANKZF1 NATD1 BNIP3 ODC1 CAMK1D PPM1J SLC35D1 ROBO3 PLXNA3 RHEBL1 KRT15 IGFN1 ALDOC SLC27A3 AGPAT4 CAPS2 CRNN HSF2BP TCF7L1 PMEL GIPR IQCH INSR CCL2 RAPGEF4 TMEM270 HSPA8 MMP17 TLE6 SPATA17 CFAP276 CRTAC1 KCNB2 NRSN2 HCFC1R1 JAK3 DYNC1I1 EGR2 NGFR ENO2 SEMA5B TESMIN TRIM38 TRPV4 PKN1 TMOD2 ACTA2 TFR2 FAM167B COL5A3 SCN1B S100A9 SLCO1B3 ENO3 AASS CKB PNCK FCHO1 CEACAM1 PYROXD2 CHST6 TAFA3 B3GALNT2 CFAP96 ORAI3 ANK3 PTPRM PLA2G4D QRICH2 CYP4F12 PRICKLE4 PCDHGA6 BNIP3L PFKFB1 ABCA3 PIK3IP1 APOLD1 COL28A1 DLGAP3 SPA17 NECTIN4 SHFL ZNF385C KBTBD8 CHAT GRB10 PLPPR2 SSBP2 TIMP3 EFNA3 TRIQK TMPRSS4 TMC2 HSH2D LTBP1 ZNF703 LGSN DLG4 PRSS27 PER1 OPLAH IGFALS EGR3 NLRP6 DCST2 NR4A1 IGSF1 MKNK2 ANO1 REEP1 TSPAN11 RNF122 MLXIPL FOXQ1 TLL2 PPP2R2B MAT1A EHD3 BHLHE40 SLC27A1 SYT17 MEIS3 RNASEK ARHGEF25 HAPLN2 MSR1 CIMAP1B CTF1 ISM1 WSB1 NAPSA ICAM5 MCTP1 MR1 IFITM2 ITGAM RBP5 RGS6 B4GALNT4 TYMP ABHD12B LOXL3 DCT ULK1 BTN3A1 MEI4 SERPINB13 GJB2 RAET1L ZSWIM5 TNFAIP3 SLPI MAP7D2 SEMA3F BRSK1 TRIML2 SLC46A2 STC2 DMGDH SLC22A3 TMEM91 CCDC110 ARF1 CLMP OVCA2 TMEM25 SERPINA1 ATP8B3 HCAR3 FOXA1 WDR31 CEL DEPP1 PCP2 RRAS TBKBP1 MXI1 COL6A1 SLCO1B3-SLCO1B7 PRRT2 ST6GALNAC2 ITGA5 PCED1B BMP5 MNMIP1 DNAJA1 PTHLH HYAL1 OLR1 STC1 GPR155 CXCL16 REEP6 HMGCS2 TTC39A ROPN1L SPATC1 ITGB6 SAXO4 BAG2 PDE7B CRISPLD1 ADAM19 HAP1 NELL2 TMC8 GLDN PI15 PLEKHH2 PRPF8 PIGZ CXCL8 TFRC SDHAF4 EPHB3 PTPRN RNASE4 CFP THBS3 NR1D1 BTC DENND6B ACTG2 SUSD4 GAMT NOXA1 ARHGEF17 TMEM255A PFKFB4 TREM1 TEX35 NAT16 ROR2 SIRPB2 TBX6 BAIAP2L2 SPDYE18 DOK1 MAGEE1 DBP NTF4 CLEC2D CBARP FAHD2B HES7 IZUMO4 TRIM9 CRYL1 MUC1 GNGT1 LGI4 CYP24A1 SYTL2 HILPDA MPI VGF KCNB1 SPI1 MST1 C1QL1 H4C8 MARCKSL1 SULF1 FGF22 ZC3H6 SEC31B RAET1E CBY2 ZSCAN23 PLCH2 TMPRSS15 TLX2 EPS8L1 ITGA2B SLC25A27 HERC5 SYDE1 IFI44 TNFSF14 CCDC191 INHA TLR5 CFAP43 SLC4A9 NPAS2 ZNF554 TMT1A WDR64 NAALADL2 ZDHHC11 SNAPC1 BHLHE41 CCDC148 SCGB2B2 CEP112 ODAD1 ARRB1 TCP11L2 ST8SIA6 PAEP RCOR2 GPR75 PRCD SPTBN4 AURKC TGM5 NPIPB2 NOL3 TBC1D3L SERPINB2 COL24A1 SCN4B PTPRK TRPC1 PKHD1 CHFR MXRA5 PHF21A FSIP2 NOTCH3 MACROH2A2 ITGA1 SCRIB SIPA1 SH3GL3 CCN4 PRKCQ PALM2AKAP2 NEURL3 DAPK2 PXYLP1 SPAG4 MAPK10 KREMEN2 SLC44A5 TNFRSF8 ZNF862 MYO15B SERPINE1 FLT3LG DUOX1 PRR16 KLF8 ARSD SERPINB4 WNT4 PDE4A MRC2 CRACD SEMA4B DNAH5 SLC16A12 PLB1 EML2 ITGAX DNAH3 DQX1 VLDLR FAM222A TMEM8B SLC29A4 B4GALNT3 INTS6L SLCO1B1 DOC2A PCOLCE TMEM121B GATA1 MOB3A TAGLN NPAS3 CSF1 CCDC136 AGMAT CACNG4 CDK14 LARGE2 C2CD4C POFUT4 PTPN22 PBXIP1 GBP6 LDHD LEPR ACP3 MEGF6 PSCA ERO1A KCNH1 GDPD1 ACP5 PLEKHG1 YPEL3 PDK1 SERPINB3 EHF PGF PTPRH LCN2 YPEL2 PNRC1 GPRC5C GAS1 SUGCT CASP14 ALDH1A3 SLC11A1 CCDC146 PSAPL1 YPEL4 BCL11A FAM228B CTRB1 NDRG1 GLRA3 ATP7B COL27A1 SLC35G2 PCSK4 C20orf203 H1-4 ZMYND12 GCLM MLANA RDH16 SYNGR3 PZP LOXL2 TTLL1 TMEM178A KLK6 CLYBL ATG16L2 MEOX1 ARHGAP30 CA9 MRGPRX3 TTYH2 CLPSL2 ADGRL3 ADAMTS20 IL32 MAST1 KRABD2 HBE1 HK2 IGFBP7 ARMH1 BIRC3 BIK ARHGEF10L DDIT4 GRID2IP ALDH2 ABCA1 CTTNBP2 ADGRV1 SPACA9 LRRC75B
Column: 12967_2026_7715_MOESM7_ESM.xlsx-Sheet1-Sample

Paper: PMC12906082
